Paper: PMC12606815
Gene lists read by software from the paper's tables and supplementary files (Rummagene). Names were converted to human gene symbols, whatever the organism studied; row order is not kept.

Column: 13059_2025_3856_MOESM3_ESM.xlsx-Gene_Clusters-Unnamed_3
Genes (5): C2, C5, C6, C3, C4A
